Paper: PMC4923849 (part 1 of 2)
Source: Rummagene, which extracts columns of genes from supplementary tables. Genes are given as human symbols even where the study used another organism, and not in the table's order.

Column: srep28616-s2.xls-DMRS_children_coverage-Gene_Name
Caption: Supplementary Information
Genes (1281): TGIF2 CCSER2 MDFIC PTBP2 JPH1 HLA-DRA KCNH2 ERN1 RABGGTB NLRP2 MARVELD1 CXCR2 NOL4 CACNB4 TMEM243 ITGB1 LRRFIP1 SHISA2 CDCA4 SLC25A28 KCNJ1 ZNF429 ZBTB7C TMEFF2 KLF12 PXK SPOCK2 CA12 RDH14 APBB2 SUCLG2 CAMK2B A2ML1 LMBRD1 MAPK9 PDCL3 CARD19 POPDC2 OPCML KCNMA1 TIMP3 AHR PRELID2 RAD18 GLB1L2 BFSP2 CASS4 MGMT SNX1 PTPRZ1 SYCP1 TRIM62 MYL10 NPAS2 TBX3 NRSN1 EXOSC6 C16orf82 SMARCA2 IFFO2 PCDH10 KRTAP4-7 KRT84 LIMA1 AQP9 P2RX2 TOX UNC5A CKB TMEM144 MED27 TANC1 PRR16 TSPAN12 GPR155 ITPR1 FBRSL1 GALNT2 HMCN1 PDLIM5 HHLA2 PRXL2B RAPH1 TIAM2 LDLRAD4 TACR3 PDE1C FAM20A BNIP3L PEX5L BUB3 ZNF792 FUT2 SFRP1 DGKH DNAAF9 XPO1 CGGBP1 FOXD4L3 DBNDD1 PAQR8 CITED2 CATSPERT ADH4 TMEM59L TUBA8 C1orf198 SIGLEC9 WDR97 TDRP CNOT6 CNTNAP4 ADAM32 THUMPD2 PDE4DIP MACROD2 SERBP1 SPOCK3 SPSB4 COL22A1 SLC44A3 ZBTB14 LYZL2 KCNH7 PLBD1 SLITRK6 DCBLD2 RELN KLHL40 RAI14 RHOV MKI67 DRD3 LRRTM3 IL20RB WNT8B PCDHGC5 SPEN MC5R MMP9 GABRB1 SLC30A5 TLN2 EVI5L OR9I1 PDE4B FRMD1 KMO GLYAT PNMT GRHL2 ISX BHLHE22 INPP5F DCTD MAP3K13 ACOT12 CMTM7 ASB15 HELT DLGAP1 MMP20 TMEM200A TFAP2B IRX6 NOG ARHGEF28 DAOA VSTM2L PID1 ERBB2 KAZN FSTL5 IL21R NXPE2 RALBP1 FAM149A SNRPC ESPL1 CTAGE1 CXCL17 LRTM2 HS3ST3A1 AGPAT4 GPR39 HAPSTR1 BMP3 ALCAM LGSN NRG1 IFT38 BRSK1 ENPP2 CHSY3 ERICH6 PROX1 KDM2A TRIM33 APOL3 HINFP PPP4R2 CTRB1 ATF1 NME3 FLRT2 FLYWCH2 SGTB PSD3 TBXAS1 ABO RIPOR2 DDX10 NMUR2 IER3 PODN COL2A1 ITGAX COL24A1 FGF9 CAV2 MOB2 SQOR OSR1 S100Z TNS3 EHMT1 SEMA5B ARPC3 PAQR3 HYKK C8B SF3A3 AUTS2 CHAC1 EXO1 EPHB1 NRP1 FRZB KMT5A OR2S2 DRD1 GSC2 NFE2L3 SLC24A2 FAM163B GALNT17 POTEB CHST9 FOXF2 USP30 WBP1L COMMD8 FBN1 GAA KCTD15 ALLC ECHDC1 IRF4 MAFB DPY19L3 KLHL8 LYZL1 TIGD2 RMI1 ADGB HOMER2 SLITRK1 UBE2U CYTH4 PXMP2 ANAPC1 NRG3 PIGU BRI3BP PAPPA ROR2 ACER1 NSG1 HHAT COMMD9 SMIM26 EPS15L1 PSORS1C2 NCS1 DSPP ATP5MC3 SYNGR1 PARP11 AMZ1 H1-7 ETS2 MSX2 THSD7A AHSA1 TTYH3 CACNA2D3 RAB7A CEP164 ZNF577 C1QTNF6 RBM46 PRDM11 E2F7 WNT5A FRAS1 RSRC2 GLT1D1 ZNF536 NEU2 CCDC112 CRCP ETV1 TM9SF3 PEX13 SLC25A26 NRXN3 SYMPK L1TD1 RGS18 PREX2 NPY VEGFA AGAP1 PLCL1 ABCG2 TBC1D28 TSPAN9 SUSD3 RAB3C EIF4A3 CYB5R5 GABRB3 RABL3 AGTR1 INTU TULP4 DAXX SLC9A2 SMAD3 CLMB TPH2 HIF1AN KIAA1328 AMPH S100A16 PI4KA BDH1 MPHOSPH9 FAM53A FOXQ1 PRCD KBTBD12 AIPL1 ACVR2A ZDHHC23 VAV1 F2RL3 CDYL MARK3 WIPI1 TAGAP ATRNL1 ACTR8 CPPED1 FAH HS3ST1 KCNK9 SWAP70 COX4I2 VWC2 PITX2 MTMR7 ANP32E TEK ADGRL2 RBBP8 ABHD6 LY75-CD302 TMEM192 TBX19 RBMS3 MBL2 KCNJ3 NAT2 LRRIQ3 SOX6 KCTD20 OSTF1 SLC25A22 TBXT TENT5A PCDH7 CSTF2T FBP2 SHH FERD3L C9orf72 CDH17 RMDN3 CPZ MME NPVF BCAR3 WDR41 AFG2A SLC35F4 IRAG2 VAPA MCHR2 NUAK1 CDC123 VEGFC ETV3 KATNB1 ATIC PRB2 ZNF92 SOWAHC PDHB CNTN4 ARHGEF10 SLC29A4 CSMD3 MICB CCNG2 GNRH1 MAST4 EFCC1 ETV7 TPO DIPK1C SLC22A23 MON1B LCTL EGR3 HLX SLC44A5 SNX19 CCDC66 ARID5B FSHR ZBTB5 TMEM150B PARVB UST ZFP64 SUN2 MYO1D MUC22 KIF6 PKHD1 GPR31 POLE4 MYO15B GRIK2 UNC13C CDKN2B RBPMS ASB17 SOX1 KDSR DPP6 TRIM49C CFAP20DC RTL6 PLSCR2 GAL INO80D AKAP12 HIVEP1 MEIOC TFAP2C TESK2 FBXW8 ANKRD13D CYP26B1 OLFM3 ZNF589 ARHGAP21 NEDD4 CACNB2 TBX2 DYNC1LI1 GSN MTRES1 NMUR1 SOX11 FZD5 PDIA5 IER2 CDKAL1 CFAP97 CASP8 SPACA7 SCIN NUDC MYL1 CFAP161 KRTAP4-6 SLC17A1 ABCA1 NDST4 HDGFL1 ZBTB26 ASIP G6PC2 AXIN1 AGBL2 XYLT1 MSC CTIF ZBED3 ZSCAN20 CDCA7L HSD17B14 SPRY4 MAT2B NAV3 RGMA BTBD2 AGTPBP1 TBC1D1 TMEM229B TTC28 FBXO17 TRIM42 ABCA8 DPF1 OTOS RGS6 ALPL AGA LGALS3BP CDH8 EYS AQP4 NR3C2 MAP1B SURF6 MCHR1 PLOD2 DIP2B MUC21 FSTL4 ZNF10 ADCYAP1 LRP6 ZBP1 DNAAF11 MYCL KIF13B HPCAL1 ZNF23 SALL4 COL1A2 CAAP1 SPATA31D1 HDAC4 SRSF6 ANXA11 ZMAT3 DACT1 PDGFRL TRPS1 TGM3 GAPVD1 ZNF761 ZNF594 ABR SORCS1 LMO2 NINJ2 MEAK7 LCLAT1 NPC1L1 PSMG1 FARP2 QTGAL FSIP1 TET1 FIP1L1 TECRL TRIM29 SPEG VAV3 SEMA6A FAM20C IL6R COX14 IRS2 TDG ATAD3B KCNMB2 ALDH3B2 PCDH15 CDH6 GRP APBB1IP TEX47 KIAA0930 DIPK2A NYAP1 RFPL2 DSP NPNT C4orf33 CEP72 POLE SFR1 RASGRP3 ZFYVE28 WIPF2 TENM2 LYPD1 MTBP TYK2 PDGFB ELMO1 SIRPA PLCB4 LAMC3 TYW3 MRPS12 HERC1 LRP1B DESI2 DHCR24 OR2J2 DDX31 IL1R1 LTV1 TRIM26 BMPER RGS9 NBPF3 GPATCH2L MTNAP1 LZTS1 DLG1 SHOX2 KCNU1 EIPR1 POLR1E SPINK14 TCEA3 MMP10 WASF3 CD109 NPAS3 ZC3HAV1L ATP5PF PDZRN4 SPATA6L KLHL29 DISP3 IRX3 CLDN10 ATPSCKMT PCCA ATP23 ZNF836 IQUB BCL2 NUGGC GRB10 TNR MATK GUCA1C FAM178B SYNE3 PTCHD3 ANK1 GALNT9 UTRN IRF2BPL NKX2-6 TPST2 IL2RA TRAM1L1 ST6GALNAC2 IGFL3 PPP2R5A BTF3 GSG1L AQP8 GLIPR1L2 DCC POGK HACE1 OR12D2 NIPA2 ATP2A3 MUCL3 ENC1 GP6 NCK1 DAPK2 CAPN13 PTTG2 HS6ST1 ADGRD1 TLR6 IMPDH1 PPP4R1 SKOR1 CHRNA5 C4orf36 TMTC2 ARAP2 RPS24 LPCAT1 ROBO1 ERLIN1 ENTREP1 WDSUB1 PITPNC1 CCDC179 THSD4 CMAS TLCD2 CASP14 CLVS2 ASAH2 RFX8 MPP7 PPT1 TSPYL5 DUSP10 C1QTNF7 TBC1D13 PRR18 MTIF3 GRIP1 CWC22 ZKSCAN8 RBFOX1 WRNIP1 AKAP19 HSD17B4 RIMS1 EPHB4 KLF5 FBLN5 UBR5 EDN2 RORA CLRN1 TGDS NUMB NAAA CD9 CEP68 LTF KIRREL1 NAALADL2 PRR14 FNDC9 HHEX HECW1 DPPA4 CYB5B RHOT1 LHFPL2 SLC5A1 DCK LHX6 ATP6V0D2 MMADHC CEP120 TMEM170B FBXO11 SPMIP2 IRF5 LRRK1 NEK6 ZNF600 TSBP1 ELAVL2 SMYD2 SOCS2 OR2B11 CHD7 VCF1 ALKAL2 SLCO1B3 SIGLEC8 GRM7 ADARB2 ARID3C OGDH LRCOL1 ARHGAP20 CNTNAP2 RIOK1 SERPIND1 KIF2B PRSS36 IRX5 TAFA1 RXFP1 UNC5D PMEPA1 CIMAP2 SAFB NTRK1 GCNT1 PRRX2 IL1R2 CD83 MPZL1 OLFM4 AXIN2 RETSAT SETMAR MCTP2 RUFY3 ITPR2 CDH4 MELTF ZNF217 LRFN5 DHRS11 MRPS9 SLC2A10 SPMAP2L GRB14 NRN1 SNX31 RHOU PRKG1 MANF PODXL KLC1 MRPS23 LILRA5 FAM187B FURIN FXN DTD1 ZNF805 PDE11A SCGB1D1 AP3S1 MUSTN1 ANO4 HAX1 OR51E1 CRK ELOC GPR63 MRPS28 CCDC68 BRINP2 MRI1 OMA1 PCDH17 PSMA4 LHX1 PACRG MMP7 COLEC12 SCG2 INTS10 COG3 DLGAP2 PEPD PDE4D GJA1 SERAC1 SLCO3A1 CCND2 PTPRD SPHKAP MRPL13 SGCG DNAH5 WNT10A ZNF469 ZNF24 ANO3 ABTB1 TGS1 LRRC43 GHITM ZNF648 SMAD2 RIPK2 GIPC3 ZNF804A EEF2KMT COG1 RASGEF1B IQGAP2 FBXO3 SPSB1 TTLL2 PRMT6 ADCY1 FZD8 ZBTB9 PYDC1 CDH20 GRIA4 TAF4 DYSF TMC2 SCN1A SLC9A8 IRX1 PI4K2A TMEM17 NUDCD3 NOD1 C20orf203 RBMS2 ACER2 CTNNB1 SORBS2 ACADM IFNK PI4K2B MYCN ADRB2 ANGPT2 HAS2 QTRT2 FAM76B SPMIP3 L3MBTL3 MN1 MC4R DAGLA CA4 CMKLR1 CD69 RGS2 CTHRC1 SMIM45 KLRC4-KLRK1 RCVRN SCIMP ICA1 SOWAHB NID2 MSRB3 ESRRB ITPRIP USP6NL BHLHE40 LPL SPATA31C1 TUBG2 GNS PAFAH1B1 SNX29 TLL2 ZSCAN16 KCNN2 BPNT2 ADAM11 ZNF608 NRBF2 GLUL ATG7 PGAM5 VCPKMT ALK LRRTM4 OR9Q1 RHOB TSPO SRC CD36 JUP SLC2A13 MFSD11 SLC25A42 PPFIBP1 DICER1 ITPKB ST3GAL1 KLF6 CNR1 SETBP1 PLA1A DUSP5 TXNDC17 CDH11 ZNF335 ASPHD2 IRF8 LSM6 JAG2 HSBP1 SNX25 TFDP2 GET4 ETAA1 DLL3 BLNK NPR2 FIGNL1 ANKRD55 PTPRR ZNF91 ERCC6L2 CCDC125 ROR1 HFM1 DAB1 RNLS AP1S3 IRX2 GALNT10 KLHL42 RCSD1 THSD7B MLIP TSPAN2 ANAPC4 MPP3 GREM2 NOVA1 CPLX2 NEFM GALR1 SFMBT2 FCGR2A UNC13B MC2R TMEM53 GPR132 SMAD6 SFTA2 SLC5A4 FGD6 EYA4 FAM174B PFKFB3 MEIS1 KPNA4 SMLR1 RASSF3 DOC2B CAGE1 LARP1 LEPR B3GNT3 CMYA5 DPF3 SPATA31C2 TMEM150C IDH2 NAPEPLD KCNA4 MICA OVGP1 SCAF11 COL21A1 KSR2 NEDD4L CPED1 SLC5A11 TNRC6B MYOM3 GLRA1 HOXB1 IKBKB PXDN ATP6V1C1 FBLN1 FAM135B TTYH1 WWOX COXFA4 SPCS3 OR2K2 PRICKLE1 ECT2L CORO2A SEMA3C SCFD2 STXBP5 YWHAE FHOD3 ZFP36L2 SMAD7 KLF1 GFOD1 MTMR2 BCKDHB ZIC4 MYO5A DAPP1 CDC42BPB PTPN3 ZFAND6 LYSET PCARE RUFY2 CPO FANCI MTHFD2L MROH2B CYRIA TMEM132B STMN1 KCNK5 RPS14 ZNF462 FBN2 GNA11 CALN1 HEG1 ENGASE KREMEN2 ZNF141 PTPN4 FGFR2 SALL3 CALB2 GRIK4 APCDD1 TLL1 SANBR CELA2B CAPN14 RBFOX3 STK32B ZDHHC5 NGF ACTR6 JMY TACC2 PCNP RSPH6A FBXO47 NDUFS6 DOCK9 GON7 IL5RA PTPRT GRAMD1B INPP5D PCIF1 ENTREP2 OR4E2 PRSS3 DHFR NR5A2 NBEA ID4 OTOL1 LANCL2 RIN3 LRRTM1 SPATA32 SCARA5 OAS1 PLPP7 DMAC1 ZNF575 SLIT1 PDZRN3 TLX1 MTUS1 ZPLD1 STBD1 RIN2 PYGL SULF2 ADAM9 IGFBP3 PTH2R FBXL20 ATG4C GNA15 SMARCD3 ADGRG3 SDK1 TOP1 NSMCE3 VIPR2 STON1 LASP1NB ZBTB24 ADA2 PTCD3 PLD5 TSHZ2 TNFAIP8 PTPRU SLC38A8 EAPP SPC25 SCN10A PLA2G4A LBR ADCK2 FDX1 HIP1 TLE3 VPS53 TPST1 ARL6IP6 DNAH17 SEMA3A FAM186A PRAME DKKL1 ZBTB18 CACNA1S KRTAP4-8 GALNT3 MYO3A LRRC4C ENPEP MYOF AVL9 SH2D4B POTEA KCNAB2 KHDRBS3 S100A14 DCSTAMP METTL15 USP6 ECI2 CENPC PRMT8 PIAS2 MTRR ADAM12 UNC80 PCDH18 NKX6-1 RXFP2 PRSS55 ATP2B2 SH2D3A CHST2 RPS16 ETS1 PDCD5 WARS2 FOXL2 KCNG3 SORCS3 CST4 EZH2 ADGRE1 GHSR N4BP1 EFNA5 MEOX1 LRP8 RASAL3 CSMD1 PTGIS ANGPT1 AJAP1 NARS2 STXBP6 RASGRF2 MBIP PITRM1 GCFC2 ELAC2 LLGL2 MEGF9 POLR2M EXT1 KIF26B ZFAT CLIP1 SIAH3 RRM2B COL5A1 ARL5B KALRN PIP4K2A

Column: srep28616-s2.xls-DMRS_children_coverage-Symbols_within_range
Caption: Supplementary Information
Genes (677): KDSR NLRP2 CRK PPFIBP1 ASAP3 BCKDHB NLRP3 EYA4 KIF26B PRKAR1A FSHR COL21A1 PTGIS PREX2 CERS5 BCAS1 ANAPC1 SOX6 CHD5 COX4I2 FXN XRCC1 CYP7B1 PODXL MFSD11 MMEL1 KRT84 FGD6 NINJ2 ENTREP2 CDH17 PGLYRP2 TMEM68 THSD4 MMP9 DCC TIMP2 NEK6 CACNB4 GRM7 MEGF11 SLC2A13 CRCP PXT1 MRPL13 MOB3B FLYWCH2 SLC44A5 AARS1 HHIP SNRPC ZZEF1 CALN1 XKR4 PIK3CD COL24A1 TPST2 PODN PCCA SGCG MYO1D DDX10 BLM TRIM9 SPMAP2L PTPRN2 CD109 EYA2 SLCO3A1 ELOC LCLAT1 DAPK2 BCL2 GLOD4 RAB3C POPDC2 SNX1 OPCML PRSS55 CYB5R5 FNDC3B PSD3 RGS7 ETV7 POLE AKAP19 SIGLEC9 ADAP1 DIP2B ERLIN1 AHRR FSTL4 EFCC1 SPOCK2 GRIK1 SH2D2A LHX6 PCIF1 RORA USP6 WARS2 DOCK9 MYO3A JPH1 TACC2 GABRB1 CYFIP2 ULK4 OR9Q1 BRSK1 LRFN2 TEX2 KDM2A NCK1 CD9 MEOX1 MROH2B SANBR FAM178B CAGE1 MYO5A MOB2 SLC24A2 MSH4 PDE4D ADGRG1 TLE3 CTIF MED1 USP30 GALNT2 SLC17A1 TNS1 SYMPK SPATA13 DAGLA VARS2 MPHOSPH9 MTMR7 EPS15L1 SLC9A2 CACNA2D4 CNTN4 NPNT CASP8 ZNF804B PDLIM5 SPINK5 PRKN SLC22A23 SAFB IRAG2 CORO2A CSMD2 MEGF9 ACER1 EHMT1 SOS2 SORBS2 CALB2 PTPRT FAM149A HINFP GSN TOGARAM2 NSG1 COL2A1 CHST2 ADAM12 NDUFS6 GLIPR1L2 AGBL2 DPP6 TTLL12 DRD3 GALNT17 SRC ISM2 ADGRD1 CFAP161 PXMP2 LZTS1 CASS4 PTPRZ1 FGFR2 CSNK1G2 LRRFIP1 RBM33 MARK3 PIGU ZNF792 FSTL5 BLNK AVL9 COLEC12 SLC10A7 DPY19L3 LRRC4C NR3C2 KCNH2 TMEM229B DCDC2C FBXO10 CMAS DNA2 MORC1 SLCO1B3 AOPEP MYT1L CELA2B PITPNC1 ZBTB5 PPT1 TMEM132B UNC5A RBBP8 UNC13C FBLN1 SBF2 ERBB2 ERBB4 SURF1 APBB2 MLXIP PAQR3 INPP5F CDC42BPB COG1 RUFY3 ZNF141 MED27 PTCD3 MAGI2 WDR97 IQGAP2 IKBKB SLIT3 HFM1 MUCL3 RNLS SLC5A4 RSRC2 DOCK5 AKAP12 AP3S1 ATRNL1 DOCK3 CHST9 ERICH6 ATG7 HSD17B4 HPCAL1 MON1B NRXN3 ARAP2 MTHFD1L PIK3AP1 VPS13D MTNAP1 CDCA7L CPPED1 FAM20C ADGB PLEKHA4 TUFT1 MTRR CRYZ ANAPC4 SYNJ2 PI4KA GRB10 HIVEP1 TAF4 ATAD3B SWAP70 ANKRD55 SLC35F4 GALNT9 LRP6 MAPK9 CCDC158 AFTPH DGKH FRMD6 CACNB2 SRGAP3 QTGAL FAM135B FAM186A ADAMTS9 NCKAP5 KAZN APBA1 ITPR1 RETSAT TMEM132D ADA2 FMN2 ENPP2 CTNNA3 WBP1L ATP6V1C1 PRB2 ZBTB26 ADAM9 JUP DTD1 KCNK9 ZFAT CDKAL1 TRPM3 MAP3K13 VIPR2 AMPH MTUS1 SPEG F2RL3 SPSB4 CDH5 GTF3C4 PHACTR2 SACK1A ERICH1 LDLRAD4 GRHL2 ZNF805 SLC5A1 CDH13 COG3 MYOF RSPH6A MYOM3 FAM114A1 PPM1H CPED1 FANCI SIRPA NOD1 COMMD8 PEAK1 PUS10 PXK PTPN3 ATG16L1 GFOD1 SNX25 SCFD2 SMAD6 EPHB1 ADAM32 GRIP1 LLGL2 RIOK1 PAFAH1B1 BCL2L14 TTYH1 RIPOR2 CHEK2 EYS ZWILCH LMBRD1 ARHGEF10 PLBD1 CIMAP2 FLYWCH1 KLC1 CAMKMT MSH3 HIP1 HHLA2 LTF TAFA1 PARVB UNC93A CFAP97 BTBD2 TRPS1 ARHGEF28 GRB14 RABL3 MCPH1 DNAH14 KALRN LOXL2 IQUB ABCA8 ECT2L MRPS34 TEK TPST1 MACROD2 RASGRP3 NUDCD3 RASGRF2 LRRK1 CCDC150 KCNH8 CEP131 FGD3 DDC TRIM62 PGAP3 TENM4 FLI1 CPAMD8 ROR2 RBMS2 RELN SETMAR STIM1 ADCK2 ANXA11 DENND1A AKR7A2 GRIK4 CSMD1 PPP4R1 ABR SLC25A26 SLC25A22 FHOD3 NRG1 C1orf198 TBC1D1 SNX29 RIMS2 FBP2 AK9 IDH2 PLA2G4A ITGAM ACTR8 SORCS3 DHFR NCS1 IL2RA NFE2L3 ZMAT3 RBFOX3 GLB1L3 UBAP2L CMTM7 TPH2 KIAA0753 STK32B OGDH ABCB11 CD36 GALNT3 SF3A3 SHANK2 GNA11 KIRREL1 DLG1 AFG2A CFAP43 PDE8B SMARCD3 CCDC125 FANCC CWC22 MAML2 C1QTNF6 VCF1 ROR1 EZH2 CACNA1S PMEPA1 PRDM16 ZFAND6 MTA3 FHIT TLR6 ZAN ATP6V0D2 CTRB1 RIMS1 ETV1 OAS1 ST7 CMYA5 KLHL40 FBXW8 ASB15 MAN2A1 SMAD3 PATJ PRKG1 CYFIP1 PDE11A TBXAS1 LRRTM4 SLC38A8 GUCA1C TSBP1 SCN10A SLC29A4 PFKP PLEKHM3 HS3ST3A1 ADAM11 ELMO1 KCNG3 ZNF594 GALNT10 CACNA1C PDZRN4 APBB1IP TIAM2 DPF3 FBRSL1 FAM187B NEGR1 LRMDA KATNB1 ZNF335 YWHAE KIAA1217 RBFOX1 PDIA5 LIMA1 TDG CACNA2D3 TANC1 TRIM26 IL6R VPS4B TGDS THUMPD2 TULP4 SDK1 ESRRB ZNF10 MLIP ZFYVE28 HEG1 GIPC3 PYROXD2 CHD7 SUCLG2 DPF1 LRP1B GRIK2 HHAT RAI14 IREB2 PLOD2 CLIP1 NUGGC KCND2 GPR155 ADCY1 DAB1 NEDD4L NUDT5 IL21R RMDN3 IL5RA INO80 HOMER2 ENPEP PCDH15 RNF220 MPP3 ANK2 SEPTIN10 B3GNT3 ALK L3MBTL3 VAV3 KSR2 HIVEP3 GRK2 EIF4A3 CACNA1B NBPF3 CAPN14 CA12 MYH15 SAMD12 TMEM150C PLD5 PEX5L LDB2 GLUL TNRC6B TUBG2 CPNE4 KMO GRID1 MSRB3 SGTB UNC80 GP6 TSPAN9 ZNF589 PLA1A SNX5 IL1R1 MAP1B MTBP NOSTRIN TLCD2 TOX DNAAF9 TPO RGS6 ZDHHC23 PRR16 WWOX FBN1 EPHB2 MGLL DLGAP1 FBXO47 RIN3 LHFPL2 BFSP2 INO80D PDE1C PTPN4 ALDH3B2 CPE S100A16 CATSPERT ARHGAP20 PAX3 VPS53 TLL2 PRDM11 CDCA4 LASP1NB CNTNAP4 FBLN5 HYKK MRPS28 DHRS11 AGA CLSTN2 FRAS1 DSCAML1 MTHFD2L AUTS2 GAA SNX31 LRWD1 HDAC4 TFDP2 SFTA2 PAPPA SMYD1 NMUR1 DNAH17 ITGB2 PI4K2A BRI3BP GSG1L NYAP1 TLN2 IFT38 TMEM150B FOXP1 SEMA5B CPZ WASF3 DLL3 SYN3 SGMS1 BHLHE40 CACNA1A FSIP1 CYB5B UBR4 TET1 SFMBT2 FRMD1 SORCS2

Column: srep28616-s2.xls-DMRS_children_coverage-target_gene
Caption: Supplementary Information
Genes (1089): STXBP5 RNLS ZFAT CPZ TLCD2 DAXX S100Z ZDHHC23 LBR CHD7 LSM6 SULF2 CAV2 MBL2 PYDC1 PRKG1 SPINK5 PEX13 MEIOC EXO1 SORCS1 HS6ST1 TPO FNDC9 GRM7 ADCY1 DAPP1 PXK THUMPD2 LRFN5 ABCB10 GALNT3 ADAM32 SOX1 PLSCR2 IRF5 COL5A1 ECI2 APBB2 TSPAN13 DCTD TECRL BCKDHB COLEC12 ELAVL2 FBLN1 KCNMB2 CDYL ANAPC4 SLC44A5 POTEA PRSS3 KSR2 ETV1 CHST8 FXN SGCG FUT2 FLI1 ABCA8 TRIM14 SPOCK2 LYZL1 PLCB4 MTBP STXBP6 RFX8 LPL TDG RFPL2 SERBP1 NR3C2 WSB2 OR4E2 ACER1 DPPA4 OTOS OR12D2 ZBTB14 ZBTB24 NRBF2 DUSP5 COX4I2 FOXO3 ZNF141 BUB3 HIP1 NKX2-6 FAM53A CPPED1 MMP7 ADAM11 PTCHD3 WWOX PTH2R ABCA1 TMEM192 MSRB3 IL1R2 SFMBT2 KCNN2 IFT38 NEU2 GLRA1 MFGE8 PTPRD SFR1 TTYH1 EZH2 RNASEH1 RASSF3 SMARCA2 FBXL20 SH2D4B NXNL2 POTEB H4C2 TSPYL5 NAALADL2 ANAPC1 HINFP ICA1 CCDC110 ADGRL2 LZTS1 RBMS3 MYO3A DNAAF11 CRK RGS18 CACNA2D3 TMEM243 AXIN2 CLDN10 MYOM3 CWC22 WASF3 DESI2 CSDE1 TBX19 CHSY3 OPCML UBE2U SMAD2 RCSD1 TPST2 DIPK1C FAM76B ATAD3B ADAM9 COXFA4 CDC123 CDH6 IGFL3 ACTR8 NBPF3 FAM174B DICER1 ATP23 PDGFRL PACRG BMP3 TIGD2 SLC5A11 LRRK1 RASGEF1B LRP8 KBTBD12 PXDN LRP6 SEMA3C MTUS1 MUCL3 SMIM26 PLCG1 SOX4 ZNF429 LIMA1 SGTB QTGAL FUS HDAC4 DAPK2 SHISA2 KARS1 ATP2B2 NARS2 SEMA3A PDCD5 GPR39 METTL15 HIF1AN CCSER2 ADCYAP1 HSD11B1L WDR41 CDC42BPB DCC EFNA5 MTMR2 SLC5A1 ARHGEF10 METRNL PRR16 FBXO17 PLPP7 KIRREL1 BMPER LDLRAD4 ALKAL2 PCDH10 POLE PDGFB NUMB FBN2 NBEA LSG1 P2RX2 MYL10 PRB2 ROBO1 IRF4 KLF12 RPS24 SMAD6 FCGR2A XYLT1 MOB2 MMADHC RPS7 HECW1 ARAP2 CAPN14 ZBTB7C RAB3C IRX6 CYP26B1 POLE4 C4orf36 HSBP1 JMY NPVF CIMAP2 EEF2KMT PDE4DIP SLC5A4 CACNB2 FRZB RAPH1 SPATA31C2 HS3ST1 JAG2 NCK1 MYCN CKB G6PC2 DHX9 CPLX2 WWP1 RIOK1 OR9Q1 SOWAHC DCK IFFO2 SUCLG2 GALR1 MAP3K13 PTBP2 RDH14 MAT2B FOXP1 MLIP EYA4 NOG GRB10 COG3 TENM2 HNRNPU MED27 ZNF335 MACROD2 ZBTB18 INPP5D OSR1 AGTPBP1 FSHR TACR3 ITGAX VSTM2L ARID5B RIN3 NR5A2 ROR1 RIMS1 COL1A2 CALN1 PAFAH1B1 TACSTD2 STBD1 USP6 WEE1 IL20RB ETS2 QTRT2 CMYA5 PSD3 TRIM26 SOX11 SPCS3 CNTN4 RBM46 L1TD1 FDX1 TMEM144 ATF1 FBP2 BPNT2 SWAP70 THSD4 SIGLEC9 HLA-DRA GINS4 TNRC6B SSR1 LMBRD1 PDE4D FIBCD1 TNS3 ZNF469 KCNK9 SOX6 ZBP1 ALK LRRFIP1 ERCC6L2 GALNT10 DPP6 DLGAP1 GRIK2 ARHGAP20 UBR5 NPC1L1 HMCN1 ZFAND6 MGMT AGPAT4 SLC44A3 ARHGEF28 KCNU1 AHSA1 GRIK4 ZNF26 NOL4 AIPL1 RBPMS SPACA7 ACADM VPS18 PDLIM5 PRR18 HHAT KIAA0930 DPY19L3 SCAF11 MSX2 DDX10 CTIF GON7 MARK3 AQP9 OMA1 PCNP OLFM3 RASGRP3 ELOC SLC2A13 NAAA VIPR2 MCHR2 MYO1C TULP4 RBBP8 FZD8 RHOT1 ABCG2 VPS53 POLR2M RMI1 PRLR PPM1B NEK6 ASB15 KRTAP4-7 MDFIC FOXF2 GHITM RBFOX1 SIGLEC8 PCDH17 FZD5 TLX1 IDH2 CALCOCO2 MC4R COMMD8 HS3ST3A1 PEX5L PRMT8 RABL3 SLC30A5 LHX1 ITPR2 SUN2 SOWAHB MRPS28 SLITRK1 PYGL BRI3BP HIVEP1 CMKLR1 ATP2A3 NLRP2 PCDH15 NAPEPLD SERPINB6 CEP68 C8B ROR2 NUGGC CPED1 FOXD4L3 TYW3 NINJ2 IL21R ZNF804A AGTR1 HSD17B4 BRINP2 AP1S3 ADRB2 PODXL PPP4R1 GREM2 CCDC68 MTNAP1 ZNF91 CD83 MTHFD2L TMEM150B KALRN ID4 GABRB3 CNTNAP2 SLC24A2 LRRIQ3 E2F7 KLF6 POGK PLCL1 AKAP19 SDK1 APCDD1 PTPRR LGALS3BP UNC13C FBN1 ADH4 RPS6 DENND2D TET1 ZNF92 MEIS1 ESRRB KHDRBS3 MTRR HHEX FSIP1 NPAS3 ZBTB26 CELA2B ADARB2 TM9SF3 OR2S2 CDH20 PTGIS FERD3L KAZN VEGFC CALB2 ATRNL1 ZNF10 DLG5 FSTL4 CMAS LYZL2 ZBTB9 A2ML1 FBXO11 HAS2 MPHOSPH9 PDE1C ALCAM PLOD2 ZNF577 EXT1 COX14 CDH4 L3MBTL3 NRSN1 MEOX1 TSPAN12 CSMD1 OR9I1 C16orf82 SCN10A CLCF1 OVGP1 FKBP4 LTV1 FGF9 MED13 EDN2 MROH2B GCFC2 ETS1 COL24A1 DIP2B CXCL17 AUTS2 CLIP1 PODN CA12 FAM20A CD36 IRX3 CAMK2B SMYD2 LILRA5 TFIP11 UNC13B DISP3 PLA2G4A PPFIBP1 DPF3 KIF13B PI4K2B MRPL13 ASB17 TCEA3 SBNO1 N4BP1 MANBAL INO80D ANO4 TRIM29 LMO2 SOCS2 TLN2 ZNF648 DUSP10 CRCP ERICH1 MMP20 PAQR8 CAV3 CCND2 IRX5 THSD7A SLC38A8 FLRT2 EVI5L DDC RORA STON1 GPATCH2L TRAM1L1 IRF2BPL DRD1 FGFR2 OR51E1 LPCAT1 KRT84 TFAP2C ZNF23 NXPE2 CATSPERT SLITRK6 NRXN3 SFTA2 VAV3 PDHB ECT2L RAB7A KREMEN2 MYMK IL1R1 PSMG1 TENT5A KIAA1328 GSG1L DNAH5 ZNF396 CCNG2 USP6NL PITX2 RIPOR2 CYRIA TBC1D1 ITGB1 NEDD4L TRPS1 KDSR MAPK9 PRKAR1A PID1 CNTNAP4 IRF8 NPY PLBD1 TEX47 ZMAT3 DNAH17 SRSF6 WBP1L CHST9 TBC1D28 NOVA1 NAT2 ATIC OR2J2 APOL3 CITED2 TMEM200A AHR GJA1 CAAP1 TNR SLCO1B3 ZNF575 AP3B2 IARS1 FSTL5 HHLA2 SETBP1 CASP8 BCL2 CACNB4 DRD3 HEG1 NRG3 ATG7 EGR3 SNX31 ENGASE UST TLL2 AJAP1 POPDC2 ZFP36L2 NEFM GRIP1 NGF AKAP12 AMPH DHCR24 NSG1 CEP120 FURIN NRN1 GRP TLR6 PDCL3 IRAG2 DOC2B GPR31 PIP4K2A IRX2 CDH8 MSC RABGGTB NCS1 EYA2 PCARE KLHL8 CCDC179 DTD1 PAPPA SALL3 MYCL MAP2 AQP4 PIGU SLC25A22 PRELID2 TAGAP TMEM17 MUC22 TTLL2 RTL6 PI4K2A NDST4 SPMIP3 RAD18 GCNT1 SNX19 ELAC2 MCM2 GLB1L2 NOL4L DCBLD2 H1-7 TLCD5 ZNF600 SERAC1 RHOU MRPS9 OTOL1 CTRB1 TNFAIP8 PPP2R5A MMP10 MCTP2 TSHZ2 MAST4 ARL6IP6 NUDCD3 ADAP1 ASAH2 MYOF DOCK9 ORAI2 GAPVD1 PDZRN3 SLC22A23 SCN1A CLVS2 CMTM6 CGGBP1 TSPAN2 GRB14 ALLC RGS2 RXFP1 CDV3 MELTF TEK TSBP1 PCDH18 SQOR SEMA6A SH2D4A TBX3 OAS1 MC2R LRRTM3 TSPAN9 CAPN13 NPAS2 KIF2B TRMT61A ELMO1 ZC3HAV1L CAP1 IL5RA KCNAB2 SPOCK3 GUCA1C SMLR1 PDIA5 DYNC1LI1 SIAH3 SPRY4 HLX PTPRZ1 LTF NUAK1 TMEM229B ECHDC1 SCFD2 FGD6 LARP4 TPH2 FNDC3B NIPA2 HFM1 OSTF1 APBB1IP HELT SORCS3 ANGPT2 TOX CXCR2 GHSR SPATA31D1 SLC9A2 WNT5A ATP5PF DMAC1 INPP5F CFAP161 SCIMP ADGRG3 ZNF217 GNA15 CFAP251 IGFBP3 DSP C1QTNF7 ADGRE1 MRPS23 SANBR TRIM42 CFAP20DC CASP14 DACT1 RRM2 DLGAP2 LEPR TMEM170B BHLHE40 PI4KA KCNA4 ZNF608 KCNG3 PLD5 SLC35F4 ASPHD2 LRRTM1 TGM3 MYL1 PIAS2 OR2K2 IRX1 CD69 COL2A1 SIRT5 KIF6 IER3 COL22A1 RHOB TRIM49C SPMAP2L TFAP2B PRICKLE1 EPHB4 POLR1E ANKRD55 UNC5D TRAF6 C9orf72 VWC2 ESPL1 KLHL42 ZIC4 RCVRN ISX DNAAF9 DMPK RIN2 SHOX2 PRSS55 FBRSL1 USP30 SCIN GSC2 ABHD6 KCNJ3 ENTREP1 PITPNC1 ETAA1 CCDC112 ZNF462 GLIPR1L2 ENPP2 PLA1A PRCC TBXT NOD1 MAFB ENTREP2 SLIT1 SYN3 PPP2R2A NRP1 PDE11A TAFA1 PTPRT SPC25 GFRA1 PPP4R2 NKX6-1 SCARA5 ACOT12 CEP70 MANF WNT8B GTF2F2 DAOA PRDM11 THSD7B MATK CPA3 LGSN TFDP1 NID2 NRG1 LY75-CD302 ANGPT1 PKHD1 FZD6 CDH17 TFDP2 CASS4 LRP1B RUFY3 SURF6 SMAD7 HDGFL1 ADA2 ADGB ANGPTL3 EPHB1 FRAS1 MYO1D DIPK2A SKOR1 JPH1 NAV3 CNR1 KCNH7 LASP1NB RGS9 RBM17 ZSCAN20 KRTAP4-6 PSMA4 KCTD15 GPR63 FOXQ1 CST4 PRKAB2 FRMD1 RALBP1 PDZRN4 ATP5MC3 ADGRD1 ADAM12 MBIP SLCO3A1 PARP11 TANC1 SNRPC ZBED3 RAI14 LCLAT1 GABRB1 LRRC4C TMEM59L CDCA7L CHFR SNX25 PARVB PRMT6 ABCC4 SHH SPSB1 FHOD3 GLT1D1 GAL ASB6 HERC1 MCHR1 ZNF536 CD109 PTPRU TLL1 BHLHE22 DHRS3 DGKH TMTC2 SPMIP2 LASP1 SNX29 CSTF2T MKI67 ALPL MTMR7 TACC2 OLFM4 SLC25A28 SIRPA CPO ARHGAP21 EAPP FAM20C VCPKMT KLF5 DAGLA MYLK4 PRAME ANO3 TBXAS1 C4orf33 DPF1 KLHL29 FAM149A PTPN3 VAPA COL21A1 AFG2A LRRTM4 MC5R NMUR2 PCDH7 CENPC TMEFF2 NEDD4 HSD17B14 PTPN4 SVOPL GRAMD1B AP3M2 AGAP1 ASIP TIAM2 GALNT17 FAM135B ACVR2A ENC1 KLRC4-KLRK1 PAQR3 KLC1 HACE1 DENND5A PRXL2B IFNK GALNT9 RGS6 PCCA CTNNB1 DCSTAMP PROX1 RGMA CTAGE1 RIPK2 INTU TPST1 FIGNL1 RRM2B CSMD3 LYPD1 PDE4B RASAL3 CDKN2B SPSB4 UTRN TMEM132B KRTAP4-8 ZFP64 GRIA4 NSMCE3 FBLN5 SFRP1 ATP6V1C1 SUSD3 GPR155 PRCD SCG2 ZBTB5 PREX2 MYO5A IQUB ENPEP HYKK SPHKAP ZPLD1 EYS IRS2 RASGRF2 ARL5B SALL4 RBMS2 GYS1 LHFPL2 CDH11 MME MICA MN1 B3GNT3

Column: srep28616-s2.xls-DMRs_mothers_coverage-Gene_Name
Caption: Supplementary Information
Genes (1442): RPS27 SERBP1 RPS6KB1 HEG1 CGA OXA1L ZBTB7C FAM120A RAB11FIP2 ZNF814 ITK KIF16B AADACL3 ARSG GLRA1 GALNT17 GBP1 QTGAL TPRA1 TACC3 LEPR PTPRZ1 EIF3B PDHB SLC6A1 ALCAM LDB2 SACS VIT BARHL2 DLGAP2 IYD LBX1 MAF DYNC2H1 TIMM21 CSRP1 AFF3 LRRCC1 CIMIP1 MMP13 MOGAT1 BOD1 OGDHL BTNL2 GREM1 NDUFA10 SERPINI2 MED27 PLIN2 PLA2G1B NRXN3 OR13D1 CCDC8 TMEM229B FOXP1 TTC7B CLTCL1 NRN1 USP25 MFHAS1 KLHL25 PLAAT1 GNG2 CDH6 TMEM132B RXFP1 ITGB6 RNF38 DGKQ TP53BP2 CABIN1 SPMAP2 ZNF717 CATSPERB ADGRL2 NXN TBC1D16 PCDH18 TTBK2 COG4 KCNMA1 OR10G3 SALL1 DNAH12 ICOS IRX5 C1orf87 COLGALT2 NSMCE3 VDAC2 DCBLD2 TMEM37 CELSR1 PRR16 ZHX2 LMF2 TLK2 RSBN1L GALR1 IGFBP1 PPP2R5A CLDN24 OR4E2 NAMPT MS4A6A LIN54 MMP1 CNR1 BCL2L14 RAD23B YBX1 RAD18 ADO PITPNC1 COPS4 SCUBE1 SLC9A9 ARL4C C12orf75 KRT33A RAD51B GALC PPP1R16B GBX2 BRIP1 CDH20 VPS13C TRAF3IP2 NUPR2 LEPROT MPZ EXO1 CIAO1 FOXN3 LGR6 BMERB1 TDRD10 NLK NMT2 UNC93A SCN1A TARS2 MYOM2 RSPO2 CRYGB SYT10 ARL5B ITPRID1 BTBD2 ZDHHC19 CLSTN2 CCSER1 TRIM29 GPR12 MEDAG ALOX5AP RAB21 FGF7 LGMN ZSCAN10 EPHA6 CEACAM21 TMPRSS3 DCAF13 ACTRT2 LYZL2 DRAP1 PRSS55 EXD3 ZNF737 WDFY4 LMNA CYTH1 OTUB2 ATP9A ABTB3 WDR27 ABCG2 GALNT9 MAP3K13 DNM3 PPIL6 SCN3A SH3BGRL2 JARID2 VPREB1 LLGL2 RHBDD3 MTHFD2 EVL CDK5R1 MC2R FAR2 PXDN B3GNT6 TNIK CA8 LARP1 CALCR XXYLT1 TIAM2 ACTR3B BASP1 PARP4 NLRP7 BRI3 LRRC38 MEX3B BRINP2 DYRK1A LPP RAB2A ZNF217 ZNHIT6 C7orf33 IQSEC1 APP BCL11A SLC35F2 SBK1 STXBP5 IL12RB1 COL5A1 NCMAP ASB17 PODNL1 EGLN3 PDE8A COL2A1 TSPAN3 ILF3 CDH10 PTPRS FBN1 C3 CNTNAP5 ANO2 UBE2E3 SLC28A3 NMBR TACC2 CDKL1 CDC50B ARRDC4 LRRC70 EGFLAM AP2A2 HS1BP3 HOXB6 CALB2 PTS GUCY2C NEK11 DLG1 ARHGAP5 GRIN2B OPTN MED16 ANKS1B KCNH2 RPS6KC1 TXK COMMD5 WLS SMYD3 ARID1B CDC42EP3 PDCD5 POT1 MC4R OTOA TOX SPRY2 DCC NKAIN3 C2orf76 STK32B FOXC1 KIAA1549 RAB4A SPRED2 NLN INTS10 ARHGEF7 GNRH1 SC5D GNA11 VAV2 CBR4 FHDC1 INSR CCNH RAB18 ADGRG6 IL21R HAP1 SUSD5 PDS5B CNBD1 TBC1D1 CDH18 ATP11B CLTC TDRP NPBWR2 MYO18A NUP35 NCOA4 ZNF92 ENPP6 GNGT2 LITAF NTM FAM135B H3C4 WDR97 DDX10 HDC GABARAPL1 KCNA6 TRHR PKD1L3 PPP1R3G DDX42 ERC2 MYLIP BPIFB2 FBH1 PID1 NAA11 PHACTR1 ONECUT1 FBXL17 VRK2 PRPF18 ATP8A2 NFATC2 P2RX2 CACNB1 LCLAT1 ATP11A BTF3 NUAK1 CKB EDEM3 PCDH17 BRSK1 MYL10 COL8A1 HDAC7 GJA10 SATB1 RMC1 CLVS2 EIF1B PARP8 NDUFC1 ZBTB4 GIMAP1 ARHGAP27 HTR1B MARK3 CRACR2A TM4SF4 HAO1 MELTF NOCT MBL2 MCF2L CCDC30 GNB4 CMTM7 RGS9 TMC5 ZBTB46 SNAP23 PARP1 PALM2AKAP2 ANXA8L1 MSH4 MUC16 SNX27 FNBP1L CAPN9 PRDM1 KCNJ2 LIMS1 PISD MCTP2 NFATC1 PSAT1 DGKB FLRT2 MYO9B GCC2 TRAM1L1 PGPEP1L PROM1 PTGR3 ACER3 SLX4IP GTF2E1 BCL2L12 SLC38A8 CCDC42 OR2V2 DPYSL3 RAP1GAP2 SPATA4 GCM1 KLHDC7A CPO BICC1 PGAP1 FBXL7 PRDM4 ARHGEF19 PEBP4 RTP4 VAPB HUNK TYW1B IRF8 FBXO7 CNTNAP3 PALLD SIAH3 CDCA4 DKK2 FAM53A RGMA TECTB RALBP1 OAT SEMA3C COPS7B SFXN1 LRP1B GRHPR KCTD5 EEA1 SH2D4B GDPD4 ARSA PNMA2 STARD13 SERGEF HAAO GOSR1 SLC6A4 PLA2G4B ERGIC2 HES6 AIPL1 PELI2 ZNF570 TIMP2 TTYH3 TASOR RAB38 B3GALNT2 ZNF835 VIPR2 MN1 RABGAP1L ELN MYO10 SHH ZMAT4 FAM120AOS FER GLUD1 RRAGC PKN1 MZT1 CCNG2 CCR3 LRRC57 BAIAP2L1 CPPED1 RUMY4 RAD54L NEK7 CD70 GUSB GRAMD1B AP1M2 BID HTR1F RASEF SFI1 TPO RASA3 RSPH6A CDYL PCDH7 ST3GAL5 PRMT8 USP46 METTL24 GJB6 CHDH PROX1 CDK18 PCSK9 CHP1 MATN4 ZDHHC23 SCN7A DCLK2 RAP1GAP ORC5 ENTPD3 MTUS2 ARHGAP35 OTOF MROH1 SOX1 GPRC6A AMZ1 AUTS2 KAZN APBB2 ANKRD36 IL36R STON2 CAPN3 KLF11 HS3ST1 SLC8A1 MAST4 LRRC3 SORCS1 PCGF3 RPS19BP1 CCSAP DACT1 CTSC CCDC181 LRRTM3 EIF3H SHISA7 NKG7 SELENOT CABP1 HTR1A FBXO6 ITGAL PSTPIP1 NDST3 SERP1 NWD1 ANKRD30BL GRXCR1 CUL3 PTGIR CAV2 EEPD1 ZFAND2A ASAH2 PCCB PASD1 SPTB LPAR1 NEDD4 SDC1 IGSF11 MKRN1 CNTN5 EMX1 ZNF274 LMBRD1 MYH14 SLC16A7 SNTB1 THBS2 SCUBE3 TBC1D14 H3-5 PCP4 KCNG1 UHRF1 ZNF44 ETAA1 SLC47A2 NAA35 TMEM169 DMAC1 IER2 CLINT1 UTRN STBD1 ZNF30 FGL1 MYO3A LIAT1 GLG1 C8orf48 TMEM38B PSCA LRRK2 CP UBTF ASB10 NCAM2 ID4 SALL3 CDRT15L2 ETV6 TXLNB ELOC CGNL1 NUP210 C16orf95 NTF3 PRDM13 USE1 GALNT10 TMEM41A NSMF CTNNB1 FBP1 LSAMP INTS3 UST TNFSF18 ERG SCFD2 TLX1 LRRC4C GRB10 KIF7 DPY19L2 ZNF429 TAFA5 SLC25A4 SCCPDH HBQ1 GOLGA8A AGBL1 CAT CPD MITF MKI67 RASSF10 RTN4R CHD5 SNX13 SLC24A2 PFKFB3 FSCB NEK1 PF4 LHFPL7 PDE4D KCNK17 EVX1 BMPR1B MB21D2 LFNG TMEM108 NTRK2 TAFA4 PARD3 SPINK2 TNFSF9 IL2RA INHBB ZNF281 SPACA7 RIN2 ACTL7B PWP1 MDGA1 NANOG METTL4 HTR2A C1QTNF5 ASNS MRGPRX2 LRCOL1 MCL1 CD320 ARID5A GRIA1 CHMP6 TAF1C SPMIP3 GTF2I HOXB1 AGA SIX3 CEP70 THBS1 WFDC8 FBP2 RRP7A LACC1 RABL3 SP8 RAPGEF5 CDKN2B CLRN3 RASGRF2 GARNL3 ADISSP KCNMB3 DYSF SAMD10 DOCK8 MINAR1 IRS2 FAM8A1 AKAP12 A2ML1 CDH9 TBX3 ZNF536 MTSS1 NMNAT3 RIN1 MCCC2 APOBEC3H CCDC66 SCG2 KCNJ5 EPC2 PIK3CB TLE1 KLHL2 MAB21L3 MAP2 TANGO6 USP47 KCNJ1 LHFPL3 FAM181B CDCP1 TMTC2 CHLSN HYDIN MTMR2 REG3G RHOT1 CDH5 CNTN4 OTULINL BMP2K FZD5 COL24A1 STMN3 KCNK12 GFPT1 MISO1 ACOT12 IGSF5 PRR20E KCNQ5 IRX6 CDC37L1 MB PAPOLG SLN SORBS2 USP32 GATB FLNB PRP4K IL37 PPIF CALHM6 FRMD3 SLC75A1 FMNL1 PPP2R5E NDST4 ZFPM2 ABAT ATG4C CHRM5 BTC PPIH SRC OAS1 GSG1L PLA2G4F JMY IRF4 SPATA31C1 SPEF2 CDCA7L ZNF626 GRINA NFIB TREML1 DEFB136 RHOJ DOK5 SP6 TNFSF14 TAFA2 NACC1 PEAK1 MATK ALAS1 MSC SLC44A5 WWOX SPAG17 RCL1 ADRA1B FGF6 MMP3 CGGBP1 ETFBKMT C11orf96 CELF4 RAPGEFL1 PRNP JPH3 LRRC18 CHAC2 TBX2 CTIF CDH4 CXCR5 B3GALT2 SP4 EIF3G SLC30A5 ZNF141 AKAP13 MARK1 TPD52 APBB1IP ZC3H3 SPHK2 GBP3 TEX29 MUSK DRAM1 ATP23 CDC27 ARHGEF26 TIPE3 NRBF2 TACR3 SLCO1B3 TLE3 ABCB5 TMEM65 ITGAE NCK2 ANTXR2 RBM17 ATXN7L3B CEP164 MAPK9 RTN4RL1 CDK13 FRRS1 LAP3 RBFOX3 POM121L12 MS4A2 THEM4 PPFIA3 PSRC1 CACNA1C OSBPL1A GTF3A UQCR11 HIBADH SOX11 PLXNA2 GBE1 ISYNA1 ZBTB1 NOP53 CABP5 DAPL1 SP140L UACA TTC21B ABCA1 RUFY2 XKR4 COL12A1 MRPS18A ADAMTS14 SFTPA1 DYNC1LI1 OTOS WNT3 MBNL1 LIG4 KCNA1 LUZP1 PSMC5 HS3ST5 LMX1B PAK4 TEX44 FIG4 COL4A1 HNF1A ACSS1 FAM180A SMAD2 ZBP1 EYA1 FUT8 FPR1 ROR1 C9orf72 CFAP97 TMEM179 FAXC RHNO1 TNNT1 GAS7 SLC38A3 RFX6 TYRP1 TTC8 CD247 DTWD1 ICAM1 CSTA ELMO1 SCN10A ARMH4 GNS SYNPR KCTD16 ADAP1 NECAB3 SHE MAT2B MVB12B NUMB SPHKAP WDR64 SPMIP2 DGKH GFRA1 TLK1 TPRG1 RORA KIAA0930 PDZRN4 ALDH3A2 PDGFC BMP8A TOX2 KCNC3 ZAN NIBAN1 CYP19A1 FCRL5 ADGRL4 AHR CNTN1 TRMU PKN2 NFAM1 SYT13 FGF12 MLC1 FNDC3A RNF150 BCAT1 ATP2C1 PDLIM1 PDE5A NFIC PATJ SPATC1 CDH7 NPLOC4 COL14A1 PDIA6 NUDT12 TMIGD1 ZBTB40 FGF9 PLCG2 FAM110B TGFBR2 EGR2 GOLGA7B GSTO2 ITGA11 ATOX1 GIMAP6 UBE2U AGPAT5 SEC14L1 LRFN5 RASGEF1C ISX ZSWIM5 SOWAHC LRMDA NECAP1 GPER1 SMN1 ZNF608 ZNF117 CBX7 NEK2 OSMR TSPAN8 GLT1D1 NFU1 NIBAN2 LINGO1 DNAH5 GPR52 ARRDC2 PRKAG2 CYP2W1 SLC2A10 CTSB IRAG2 RAB3IP CHN2 EML1 GNE TSPAN5 TMPRSS15 CTNND2 CCBE1 TBC1D26 TASOR2 RBFOX1 CST7 XPO1 RBMS3 HLA-E BTBD10 TFAP2C ADGRL1 OR7C1 SIGMAR1 HNRNPA3 LHX6 ZNF695 PRCD CDCP2 RAPGEF2 NT5DC3 UBXN2B SNX24 GBP2 CCR2 TLR10 TMEM18 IMPG1 NME9 TNIP2 EDN1 NRXN1 ATP2B2 TARS1 RBM26 IGFBP3 ORC4 URI1 C4orf36 CDH11 PTPRD C8B PPP1R36 AXDND1 MACROD2 MTRES1 TERB2 ACACB ETS2 NAPG STAM BTBD17 OSGIN1 TLL1 LRP6 LDLRAP1 PARP11 ETV1 FAM184A ZNF10 SHISA9 FAM107A FEM1B CBLN4 RTRAF COPS9 CAVIN4 STX8 DOCK5 ZNF106 ZNF467 TMEM233 F2RL2 TJP3 CIMIP4 PPA2 ADAM32 LYZL4 OR8G5 VCAN NAALADL2 GRIN2A SH3PXD2B L1TD1 AJM1 RBM15 IZUMO3 HOMER1 ASB14 C1orf21 TMEM87A MAPKBP1 HUS1B COQ2 UNC5CL MMP12 FRMPD2 MTCL1 FGFR2 CLCA1 PPP1R1C ABL1 KMO DESI2 LRIT3 HEMK2 GATA3 NPAS3 GRM7 ADGRB3 HECW1 SLC5A10 SEC14L4 GSDME KREMEN2 TSPAN4 COL13A1 DOK7 PKD2L2 INAVA ETS1 MED28 DIRAS2 IL1R1 TRAT1 DHRS2 ANKH GIMAP2 MRC2 MAD2L1 SETD4 KPNA4 MRPL13 SAAL1 ZFP37 KYAT3 ABCA8 GABRP CD82 SERPINB5 VKORC1L1 TMEM130 RBMS1 CLNK HHLA2 FANK1 ZFHX3 SCN4A PCSK1 TGIF1 FAHD2B CRIM1 USP36 IMPDH1 CES1 RFX8 PURG FSHR CIDEA TBXAS1 VAMP3 BCHE POU1F1 BMP2 PLTP EPHA1 ARHGEF10 C6orf118 ZNF426 ZNF385D FOXL1 RXYLT1 ADAMTS20 ENGASE TFG PRICKLE1 PDCL3 LMO4 PSME4 IMPA2 TBC1D32 CEBPG ACOT13 COL16A1 ANKRD50 LBP OPCML AGPAT4 LACTB STAP2 RGS7 GRHL2 RNF4 CMC1 EHHADH FSTL5 NCOA2 FZD2 CPE ALDH16A1 CDH17 FCSK ATOSA SFMBT2 MGAT5 PSD2 LARP4B BDNF GPR155 SDK1 RGPD6 SERPINB1 ARLN BRD7 KLF5 SLIT1 ZNF766 BBX CNTNAP4 MON1B RBM6 PACSIN1 TECPR1 INTU ADTRP SNRPN RAB3C FBXO27 NUP205 FHIT DYNLT5 EPB41L2 SCARA5 CAAP1 RANBP2 MEAK7 HDAC4 TAGAP AKR1A1 FAM171A1 PXK TBXT OSTN RAP2B DHX58 RIN3 SCN5A TLX3 TXNL4A S1PR4 ZNF804A ALK NEK6 P2RY1 ZP4 ZMAT3 RREB1 TBL1XR1 PROP1 THSD4 PFN1 LONRF2 B3GALT1 DNAH17 ACER2 OR4L1 ERCC4 FANCC SLC7A10 EFNA5 PITX2 RBAK-RBAKDN PNO1 CRYAA FAM170A POU5F1B CACNB2 LRRC7 ZNF665 SP100 PTCHD4 MTBP SPATA31D1 YPEL2 ADI1 MGAT1 NPDC1 FGD5 CUL1 SLC25A19 PDHA2 SOX4 C1GALT1 PDE3A RETNLB KRT80 LGALS8 HLA-DRA COL6A2 GPRIN3 SLC9C1 PGGHG CHSY1 DUSP6 GLIS3 RXRA NID1 EFNA3 MMP20 CXCR6 LBR INSC VCPKMT RNF149 ZNF682 LRIG3 NUBPL SH3TC2 OR51E1 SLC60A1 ZNF622 FAM178B CENPC ME3 FAM13A TCERG1L F5 BRD3OS DCAF4L2 PLEC DUSP10 C9orf57 FIP1L1 CNOT6 FAM76B OTUD7A FLYWCH1 SPATA32 RASSF3 EEF2KMT HAS1 PECR MYH15 EPAS1 BCL2L10 ID2 VAV3 IGFBP7 MUCL1 MTRF1L SLF1 ENC1 CFAP77 VTA1 LNPK ARGFX FBLN1 DOK6 DPF3 CPVL CCDC179 TUBB6 CNOT11 PDK1 DAOA CLIC3 TLR4 HAS3 SREBF2 FMOD PCDH10 RBBP8 LRRC10 HTT HDAC9 TBC1D22A RDH10 TNP1 STIM2 PHF2 FAM20A POM121C XAF1 HS3ST4 CPS1 PLA2G4E CALN1 ZBTB18 RAB6B KIAA1217 ZER1 SNX25 ROBO2 FAM193A BBOX1 EIPR1 EDARADD BCL3 BLMH CA10 AJAP1 NLRP13 EBF1 IVD ST8SIA4 DAW1 ERCC5 ATP10B SCX SMYD2
